Paper: PMC10212707
Gene lists read by software from the paper's tables and supplementary files (Rummagene). Names were converted to human gene symbols, whatever the organism studied; row order is not kept.

Column: CPR-56-e13455-s005.xlsx-CRISPRa-SESN1_bulk_RNA-seq-Differentially_expressed_genes_identified_in_bulk_RNA-seq_of_CRISPRa-SESN1_vs_CRISPRa-NTC
Caption: and rSESN1 protein treatment. DEG lists for each cell type are shown in Table **S1**  TABLE S1. Differentially expressed genes of bulk RNA‐seq and snRNA‐seq datasets  Click here for additional data file
Genes (883): COL1A1 EPHB3 MFAP5 CDHR1 CDH10 COL6A2 SMC4 AK5 KIF2C IFI35 DTL TMEM40 CENPM CDKN2B RIMS4 MPC2 SHANK3 HELLS RPS6KA4 DOK5 MAD2L1 ESRP1 EFS CEP55 IRX2 SF3B4 MAP3K7CL BMP1 SLC25A22 HTATIP2 NCAPH TNFRSF11B RNF7 NUF2 ZNF837 FAM222A PLCH2 ADGRA1 PITX3 HEY1 AMH RBPMS2 TWIST2 FANK1 MAPK10 OLFML2B GLI3 KDM2B GAL KIRREL3 FLT1 ATAD2 DDIAS ITPRIP KRTAP3-2 SOX12 CCDC88C GPX7 PDGFA SPAG5 LRRC39 SHC3 MCM8 RBFOX1 KCNH3 ZNF775 ROR2 CHST14 TAF1C SOCS2 TXLNB PHKA2 PRC1 NMRK2 CUZD1 SNED1 MAMSTR TCF19 CDKN2C BAHD1 MN1 NETO2 BCL9L FANCG CHML SPC25 RFLNB IRAG1 CYBRD1 ANK2 BUB1B EPSTI1 NFATC1 PRELP LYPD6 ETS1 EVA1B ARHGDIB EXO1 ZNF710 GBP1 SHCBP1 OSBPL7 PKNOX2 SOX9 MCM6 PCDHGC3 TBX2 ADAM12 SV2A KCTD15 G6PD BRI3BP GREM2 SARDH SCARA3 BCAR3 PKIA ERC2 TEX14 SLC22A15 AURKA VEGFC PLCB1 SH3TC2 PHC2 CHSY1 MAFA FKBP5 MGAT5 SLC25A29 ATP6V0E1 F13A1 WNT10A FANCD2 TNS2 UGP2 CSRP3 MME QPRT APOL2 MCM3 FAM111B MYH2 STEAP3 HOXB5 LRRC8B UBE2C H2AC6 CDH4 CDCA2 CKS2 TRERF1 MSX1 CHAF1A H2AX FBLN1 GADD45G ZNF521 BGN TRIB2 KIF20A KIF15 ARHGAP18 IGFBP2 FBXO2 TYMS CDCA8 RAB6B FBLL1 DCHS1 NOTCH1 NCAPG2 FLNA H1-2 ARRDC4 CDC20 ZNF569 E2F2 PKN3 SNTA1 ARSJ ITGA1 JPH1 GATM DKK1 DGKH CMTM5 MYL12A CDC6 PDE5A TPM4 ST6GAL2 CAPN5 TLCD3A PFAS KRT34 TCTA VANGL2 CEP128 SIX2 CCNE2 SPHK1 HAUS5 SLITRK5 ADGRA2 NTNG2 PREX1 IER5 CALHM5 MMP17 MCM2 STARD10 CAV1 PTN PAK4 VCAN NSD2 THBS2 NDN FRMD5 ZNF395 CECR2 TMEFF2 ENDOG TRAF2 OAF RMI2 POPDC3 KLHL31 GLRX LMNB2 MAP1LC3B IRF2BPL APCDD1L GPR162 NLGN2 MARVELD1 IL18 GPRC5A TRIM46 ASF1B APOL5 ANGPT1 STRN4 CENPV KCNE5 ZNF276 PLA2G4C ASPM ZNF746 DNALI1 KIF11 GLI2 KCNJ5 PHLDA2 TPST2 DPYD LASP1 ADGRL1 CCNF TRAM2 NAV1 EPOR PDGFRB CMYA5 RSPH3 KNTC1 ZNF205 SACK1D HMGB2 HAUS6 FRMD4A NR2F6 BICRA DHRS3 H2AZ1 IRF6 E2F1 H2BC12 COLQ WDR90 ELAVL2 FGFR1 AEBP1 FGFR4 PCNA TNFRSF19 LHX8 NRAP CDCA4 NCAPD2 HOXB2 PRR11 PXDN MYLK KIF22 TSHZ3 NDC80 TICRR SH3BGRL3 FGF7 OLFM2 PAX3 NENF NRN1 ASB5 EGR1 PRR7 SLC9A1 SEMA4B CDC42EP4 MICALL2 CADM1 SERPINB2 ANO2 CHTF18 CMPK2 ARHGAP33 CHAF1B PNMA2 RUNX2 ME1 SMO RENBP SEMA6B SYT7 FNDC10 MBOAT2 DLGAP5 PRPF40B SAPCD2 TMEM170A SEMA3C NRM MEX3B DENND11 DNAH7 MAP1B FLRT3 ITPR2 TTYH3 VASH1 RAPGEF5 CCDC85C EPHA4 COL3A1 FBLN2 NHERF1 GLIS1 VWA1 THEMIS2 MAZ GRIK1 CACNA2D1 PPP1R3C ID3 HAS2 CYP1B1 TMEM14B ASIC1 HMGA1 TNFAIP2 NPTX1 IQGAP3 SPOCK2 RAI1 KISS1 EMILIN1 SIPA1L3 CDC45 GTSE1 KCNC4 GRIP2 FNDC4 WTIP PIMREG MGST1 EML3 LOXL3 KIZ RFWD3 COL18A1 POLD1 LCN9 STIL KIF21B NHSL2 LOXL1 THAP11 PKMYT1 MOK TNFSF4 BOC FZD1 PSRC1 TOR4A SNRPA NRG1 NID1 KITLG KNL1 MLPH CENPF NUSAP1 CREB3L1 HSPB8 CKAP2L GJC1 NAGA TNC ZFP36L1 CACNA1H OXTR CITED4 SOCS1 SEMA3F JADE2 SHOC2 HES4 CCDC141 EIF3CL ELK3 SC5D EID1 SLC26A6 IER5L FANCA CCNB2 PUS10 CCPG1 RRM2 TELO2 TENM4 POLQ RECQL4 SLC19A1 RABGAP1L SMC2 THSD4 EBF4 MYH7 NR2F1 SLC7A7 CENPU CELSR2 CLU ZNF367 FHOD1 CXCR4 AGRN ZNF705G FABP3 AURKB ORC6 SLFN11 FXYD5 PACSIN1 ITPKB SERPINB12 ACP5 H2BC21 HEYL SPIN2B MFAP2 FMNL3 GINS2 GATA3 LTBP2 CIP2A HERC6 MYBL2 ZNF362 MCM5 SKA3 RGPD1 PRUNE2 LRIG1 EFNB2 NOG BNC2 ACTA2 KIRREL1 XRCC2 CAP1 TOR2A COL4A2 RAG1 CD82 STMN2 PSIP1 FOXM1 SH2D5 CCNA2 SLC27A3 SH2D3C MELK DPY19L2 DEPDC1 TROAP MYO9B LMBRD2 TTK TMEM204 NOTCH3 PCOLCE HIC1 PMAIP1 RACGAP1 ITGB2 PTBP1 RXRG LBR COL8A1 ELOVL2 NOTUM SAMD9L ITPR3 CNRIP1 CCNB1 AZIN2 KIF4A NFATC4 CASP8AP2 AZI2 FSCN1 UACA SAC3D1 SOCS3 BTN3A2 LMNB1 ACHE HBEGF NEURL1B TOX PLEKHA1 C12orf42 EPHB4 BRIP1 PIK3CD H4C8 ZNF581 KIF18B FHL3 ESPL1 CASP7 BCAS1 TBX1 AJM1 ARAP3 TCEAL7 PTMS HES1 INCENP MCM4 PRRX1 SCARF2 CES4A CD36 FBRSL1 BRCA1 SLC4A4 TMEM131L SORBS3 SF3A2 RIGI GAREM2 MOXD1 CDH24 DDIT3 IGFBP5 SPON2 TRAK2 SMARCD2 RNASEH2A DIO2 BUB1 MAP3K3 MGAT5B IFRD1 KMT5C FZD7 HES2 METTL8 FZD9 RAD51 LOXL4 MMP19 GASK1B CAVIN2 ZNF853 RETREG1 KLHL4 MYH1 MEX3D MYH9 WHRN GSG1 PDE8A PDGFRA H2BC4 ZNF469 SPOCK1 CORIN AXL EFNB3 PCLAF TMEM200B GINS1 ANKRD1 CDC37L1 RARG LYPD6B ADAMTS9 CACNA1A COL5A1 TAGLN2 SEMA3E SLC37A2 EZH2 METRN CERKL B3GNT5 L1CAM KCTD1 IFI16 INHBE HS6ST2 WDR76 CYLD PBK MEST COBL DZIP1L FURIN FN1 TACC3 STS ATP10A WDHD1 ARHGAP11A USP43 MYRF TPD52L1 CROCC PDXP NASP CCBE1 RSAD2 FOSL1 FANCI ORC1 TNFAIP3 MYL2 AQP1 CBS DLG3 CDC25A NDOR1 CD55 ZNF316 GRAMD2B PAFAH2 ANGPTL4 RRM1 GPHRA ANPEP CHST11 BRPF1 PHF19 KCNB1 ITGA11 CRYBG1 CDK1 ANK1 GIPC3 SIK1 LTBP4 ANLN NCAPG COL6A1 GMNN FRAT1 TRIM65 TMEM178B DBF4B TNNC1 ZWINT CDH17 ARAP1 WDR62 ARPC1B ESCO2 STMN3 RGS19 CYB5A ZFPM1 DLG4 TNRC18 SLC43A3 CORO2B KRT33B P3H3 CDCA7L POC1A C21orf58 KRT81 FZD8 ADGRB1 IER2 CAMK2N1 CKS1B HMMR ATF7IP2 PTPRF PLK4 SIAH2 DYNLT3 ERCC6L SPSB1 IL11 RDH5 RAD54L KIF14 ZNF703 SKA1 PTCH1 TGFB1I1 TLNRD1 PLK1 CHST3 CLSPN PLAUR CCND2 BBC3 CLN6 ZFP36L2 FZD2 TAF7 FRMPD4 EGFR SPOCD1 TWIST1 KCNQ5 CEBPB MYH6 NGFR PASK GABARAPL1 KIAA1549L MKI67 RAD18 SLC25A14 APOBEC3B STRIT1 STYK1 CDT1 CENPK KIFC1 ZNF468 B3GALT5 OTOF FRMD3 SFRP5 MAP2 CDCA7 PLP1 C1orf105 ARHGAP22 PRDM16 LACC1 SDC1 BANK1 BRCA2 MYH8 RBL1 APLN TCF21 PKHD1 PTGER4 C5orf46 COL19A1 COL5A3 PER3 ETV7 PPL PIDD1 EXOSC9 PRKCH COTL1 H2BC5 PDGFB VRK1 ETS2 MGST2 FLT4 SNAI2 CPAP SOD3 UPRT FEN1 TSPAN9 LAMA1 BLM C2CD2 FOXO6 TIGD4 CABLES1 DAGLA RGS9 XIRP2 MED9 TBX18 FBXO5 PCDH19 FLI1 FRY KLHL42 RAVER1 ZNF579 GADD45A LIMD2 CSH1 FOXC2 GPC6 PTMA TRIP13 PLAU CLMP KIF20B EDNRA PPP1R14A FAM171B CDCA5 SERINC1 TRIM62 CPNE2 TMSB4X CHRD TOP2A TIMELESS ADM LPCAT2 TPX2 GYPC SAMD9 PAMR1 DIP2A LRP8 C4orf54 TK1 POSTN DENND2A CLMN MCM10 SATB2 IFIT2 PLEKHA4 B3GNT9 HJURP KIF18A RPS6KA1 MAMDC4 DDAH1 KRT7 SESN1 CEP72 PEAR1 CNN1 RNF14 RFC3 CCL2 CLDN1 CENPE RAB26 PBX1 CDA ADAMTS12 KPNA5 RNF144B SNRPB MCM7 DOT1L

Column: CPR-56-e13455-s005.xlsx-CRISPRa-SESN1_bulk_RNA-seq-Unnamed_1
Genes (891): ITPR2 CEP128 CNN1 TIMELESS RGS9 PXDN TTYH3 KIF21B CD55 TRAK2 KIZ SDC1 ANGPT1 MYBL2 BRCA1 GADD45A TRIM62 KIF22 FEN1 METRN KRT7 ETS2 GIPC3 ESCO2 HAUS6 GTSE1 RSAD2 TRAF2 B3GALT5 OLFML2B TENM4 TLNRD1 FLNA QPRT DTL SKA1 ST6GAL2 LRRC39 SNAI2 TNFSF4 PAMR1 EVA1B COL3A1 STYK1 EGFR PDXP SKA3 TWIST1 DDIAS ARHGAP18 MCM4 RBFOX1 ADGRA1 CHAF1A LOXL4 NCAPD2 EFS CREB3L1 ARSJ MCM8 MAP2 HOXB2 IL18 ATAD2 EPOR TOR2A SYT7 CYBRD1 FRMD5 LIMD2 MAP1LC3B ZNF367 CROCC PCNA ANO2 FBXO5 VEGFC LTBP2 OSBPL7 METTL8 CAMK2N1 ORC1 NOTUM ATF7IP2 MYL12A PTMA NAV1 ARHGDIB CACNA1A LHX8 SACK1D RAB26 NENF CAPN5 ADAMTS12 LBR IRF2BPL CDA LMBRD2 ZNF395 ZWINT CHSY1 ANPEP CLMP CKS1B PKNOX2 UGP2 H4C8 MAPK10 SPOCD1 G6PD APOBEC3B MCM7 PEAR1 ITGA11 BCL9L NRN1 EPSTI1 CDH4 PHC2 FN1 PHKA2 RMI2 DLG4 GLI2 CELSR2 POPDC3 BAHD1 DIO2 PTPRF SNTA1 TMEM178B TNFAIP3 SOCS2 EIF3CL ZFP36L1 CACNA1H HSPB8 RAI1 VANGL2 WDR62 WDHD1 ZNF705G RIMS4 SLC9A1 CDKN2C BICRA TSPAN9 COLQ COL19A1 WDR76 NR2F6 DPYD LYPD6 ATP6V0E1 CERKL MGAT5B CSH1 GAREM2 CABLES1 EML3 HIC1 TCTA LOXL1 GREM2 ZNF853 CLSPN TMEM14B VCAN SPIN2B ITPRIP PLEKHA4 KIF18A NCAPG2 KCTD15 BCAS1 IRAG1 SOX12 MYH8 SLC19A1 SAC3D1 RPS6KA1 AQP1 ZNF775 RARG H2BC21 FOXM1 FZD2 PTN FBLN1 ERC2 PACSIN1 CADM1 LRRC8B XRCC2 BNC2 PRELP MYH9 RAG1 H1-2 TMEM204 GATA3 MYRF SPSB1 H2AC6 MEX3B DKK1 CCNA2 C1orf105 SH3TC2 MAZ MKI67 HES1 ID3 SFRP5 TSHZ3 KIF14 CCNB2 SESN1 PKMYT1 NHERF1 APCDD1L SLC7A7 TPST2 ROR2 RAVER1 CAP1 BRI3BP TOX IRX2 SMARCD2 PDE5A IFRD1 PLEKHA1 TBC1D3F KLHL31 TAGLN2 ZNF469 ADGRA2 HMGB2 GADD45G KIRREL3 FLRT3 CCDC141 TMEM200B RBPMS2 B3GNT5 RXRG TEX14 PRC1 OAF SORBS3 MYH2 PLA2G4C GLI3 FNDC4 TRERF1 CCND2 TPD52L1 MYO19 SIK1 THAP11 SOD3 WHRN E2F2 CEP55 TGFB1I1 SH3BGRL3 GPR162 PRRX1 KIF18B PNMA2 FBLN2 PCDH19 ZNF276 CLMN FANK1 TRIM65 FBXO2 COTL1 IER5L PPL RNF7 SLC25A14 HBEGF EFNB2 SHC3 DDIT3 CCPG1 NDC80 HEYL IER5 NFATC1 TBX2 CCNB1 ANK1 MGAT5 DPY19L2 ARPC1B GASK1B PTMS NID1 NCAPH PPP1R14A KCNC4 BLM FAM222A RAD18 KLHL42 KIF15 PDGFRA KRT33B FGFR1 CLU AJM1 TRAM2 PLP1 PKHD1 ELAVL2 CDC45 CBS FANCA CUZD1 SARDH SNRPA TNFRSF19 SOX9 CORIN P3H3 BRCA2 ZNF703 CENPU GINS2 SHCBP1 STMN3 TAF1C GRAMD2B GLRX SLC25A29 POLQ CDT1 LMNB1 FRMD4A RPS6KA4 TXLNB EBF4 C2CD2 CXCR4 STRN4 ADM TCF19 HJURP KIAA1549L MOXD1 FMNL3 FZD8 LIX1L GPX7 OTOF FRAT1 JADE2 HMMR BGN TAF7 FHL3 AMH SEMA6B HERC6 DCHS1 MGST1 SEMA3F ASB5 SPOCK1 SV2A ELK3 KISS1 IQGAP3 AGRN OLFM2 SERPINB2 NUF2 PIDD1 TNRC18 PTCH1 KPNA5 NHSL2 SLC43A3 SLC26A6 DZIP1L RRM2 DYNLT3 ZFPM1 CENPM MCM2 AEBP1 PCOLCE PRDM16 CHML IRF6 FANCI CD36 RFC3 KIF20B MEX3D SCARF2 MYH6 MMP17 TNNC1 ZCCHC3 PIK3CD MYH1 SIX2 SAMD9 CITED4 CHST11 PPP1R3C FXYD5 NDN PAX3 EPHB3 CORO2B POLD1 MCM10 KCNB1 BRIP1 MGST2 FANCG CPNE2 DAGLA STS FAM171B GATM HAS2 CCDC85C ADGRB1 GPHRA XIRP2 APLN RAD54L SH2D3C SAMD9L E2F1 ARHGAP22 DHRS3 ASPM CYLD GRIP2 COBL ZNF316 RABGAP1L RACGAP1 SF3B4 EID1 AURKA GPC6 KITLG FABP3 KIF2C RIGI RFLNB CDHR1 PLCB1 TELO2 INHBE DOK5 CEP72 MED9 ACTA2 TRIB2 KIFC1 RAPGEF5 PLCH2 NFATC4 COL8A1 FBRSL1 DENND11 KCNE5 PITX3 PLK4 SLC25A22 EMILIN1 NGFR CEBPB H2AZ1 LOXL3 ETV7 FKBP5 HELLS MYO9B SHOC2 UPRT CHST3 NAGA RNF144B APOL5 LTBP4 MAP1B MPC2 FLT1 IKBKE KCNH3 FOSL1 DDAH1 TPM4 ZNF468 CHN2 SEMA4B TIGD4 BBC3 NRAP TNC FRMD3 SLFN11 FBLL1 PIMREG MYLK EXO1 VWA1 ACP5 THSD4 BRPF1 CHST14 ESPL1 TWIST2 TMEM131L SAPCD2 SPON2 ASIC1 DIP2A ARHGAP11A SLITRK5 NOG CDCA5 MFAP5 PFAS ZNF569 PDE8A PCDHGC3 FLT4 PAFAH2 ASF1B ANGPTL4 TRIP13 PRUNE2 KIRREL1 SIPA1L3 RNF14 CCDC88C PBX1 ARRDC4 DGKH THEMIS2 TMEFF2 KNTC1 EFNB3 CHRD USP43 DBF4B TK1 RECQL4 TBX18 BTN3A2 MLPH RAD51 VRK1 PCGF2 CDCA7 PRR11 IER2 GINS1 IGFBP5 ERCC6L NLGN2 H4C5 MFAP2 MCM5 CDC6 GLIS1 FSCN1 BOC KNL1 PHF19 LYPD6B CSRP3 HEY1 ADGRL1 FAM111B CENPF OXTR HOXB5 NPTX1 WNT10A HMGA1 DACH1 SOCS3 SNED1 FOXC2 TOR4A NOTCH1 TNFRSF11B TOP2A MME EPHB4 COL1A1 CIP2A DLG3 GYPC DENND2A CAV1 RUNX2 CMYA5 CYB5A ITPR3 ELOVL2 SPHK1 PLAUR SEMA3E ANKRD1 ZNF710 KDM2B FANCD2 UBE2C TMEM170A FGFR4 HES4 CASP7 AURKB GSG1 AK5 MYL2 RSPH3 CDCA7L H2AX TBX1 EZH2 PSIP1 ADAM12 PRPF40B RGS19 TACC3 SATB2 SPAG5 GBP1 MAMDC4 EPOP CENPK NCAPG PKIA MAD2L1 BANK1 L1CAM STARD10 CECR2 ANLN TROAP NUSAP1 MEST RBL1 ZNF837 HES2 LRP8 ENDOG MAP3K7CL PDGFA MAP3K3 CDCA2 SCARA3 KCTD1 CHTF18 COL6A2 MCM3 CLDN1 C12orf42 GAL MBOAT2 POSTN CDC20 KCNQ5 AXL SHANK3 SH2D5 NMRK2 DLGAP5 PTBP1 EGR1 FRMPD4 DNALI1 CDC37L1 PDGFRB STIL CDC25A TNS2 SNRPB TNFAIP2 PHLDA2 ARHGAP33 SERPINB12 TTK ITPKB RRM1 ZNF521 BCAR3 LAMA1 PAK4 COL5A3 PTGER4 CNRIP1 MICALL2 SERINC1 MARVELD1 MN1 KRTAP3-2 LASP1 SF3A2 IFIT2 THBS2 PALM2AKAP2 TRIM46 NSD2 KIF4A ZFP36L2 ARAP3 FURIN HAUS5 ZNF746 MMP19 CENPE FZD9 FZD7 EXOSC9 LRIG1 MAFA CDH10 RENBP CDCA4 COL5A1 SLC27A3 CDH24 CMPK2 ORC6 PER3 TCF21 BUB1B UACA POC1A ATP10A CCL2 AZI2 TMEM40 KRT34 RAB6B COL4A2 WDR90 CD82 CDCA8 RDH5 EDNRA FLI1 TYMS CLN6 CKAP2L KRT81 PRR7 COL18A1 STMN2 CCNF NOTCH3 PREX1 CES4A B3GNT9 ADAMTS9 F13A1 TPX2 PDGFB H2BC5 CKS2 C5orf46 BUB1 PLAU SMO TCEAL7 CDC42EP4 SLC4A4 GJC1 SMC2 RNASEH2A H2BC12 C21orf58 TLCD3A STEAP3 ITGB2 ZNF362 GABARAPL1 APOL2 MSX1 LPCAT2 KMT5C MCM6 SC5D INCENP PKN3 NETO2 IGFBP2 DEPDC1 GMNN PRKCH FHOD1 RGPD1 KCNJ5 COL6A1 UHRF1 IL11 SOCS1 ESRP1 IFI35 DNAH7 ETS1 CMTM5 ARHGAP11B FRY JPH1 ZNF205 CCNE2 ITGA1 FGF7 DOT1L NR2F1 CPAP HTATIP2 GPRC5A CDH17 CYP1B1 FNDC10 HS6ST2 NEURL1B MOK CDK1 PSRC1 CACNA2D1 MYH7 CHAF1B NTNG2 GRIK1 TICRR PUS10 CASP8AP2 FZD1 RETREG1 LACC1 LMNB2 VASH1 CALHM5 PBK FOXO6 SPOCK2 IFI16 MELK NRG1 PCLAF WTIP PASK PMAIP1 NRM NDOR1 CDKN2B ZNF579 MAMSTR SLC37A2 KIF11 ZNF581 PLK1 SLC22A15 SMC4 SEMA3C ME1 LCN9 CAVIN2 KIF20A ACHE KLHL4 SIAH2 SPC25 ANK2 TMSB4X RFWD3 ARAP1 CCBE1 EPHA4 BMP1 CENPV NASP
